Paper: PMC11438766
Gene lists read by software from the paper's tables and supplementary files (Rummagene). Names were converted to human gene symbols, whatever the organism studied; row order is not kept.

Column: WJGO-16-3913.nxml-Table_7-Gene
Genes (29): ADORA2A BTLA CD160 CD244 CD27 CD274 CD276 CD28 CD40 CD40LG CD48 CD80 CD96 CSF1R CTLA4 HAVCR2 IDO1 IL10RB KDR LAG3 LGALS9 NECTIN2 PDCD1 PDCD1LG2 TGFB1 TGFBR1 TIGIT VSIR VTCN1
